Source: Rummagene, which extracts columns of genes from supplementary tables. Genes are given as human symbols even where the study used another organism, and not in the table's order.

Genes (2247): AAMP, AAR2, AARS1, AARSD1, AASDHPPT, ABCB6, ABCB7, ABCC1, ABCD3, ABCE1, ABCF3, ABHD14B, ABHD16A, ABHD4, ABI3BP, ABITRAM, ABRAXAS2, ACAA2, ACAD8, ACAD9, ACADM, ACADSB, ACADVL, ACAT1, ACBD5, ACKR1, ACLY, ACO1, ACO2, ACOT9, ACP1, ACSL1, ACTA1, ACTB, ACTN3, ACTR10, ACTR1A, ACTR8, ACY1, ACYP2, ADAM10, ADAMTS1, ADCY2, ADGRA2, ADH1B, ADH5, ADI1, ADIPOR1, ADIRF, ADK, ADPRS, ADRM1, ADSL, AGBL1, AGBL5, AGPAT5, AHSA1, AIF1L, AIFM2, AIG1, AIP, AK1, AKIP1, AKR1A1, AKR1B1, AKTIP, ALAS1, ALDH1A1, ALDH1B1, ALDH2, ALDH4A1, ALDH6A1, ALDH9A1, ALDOA, ALG11, ALG3, ALKBH1, ALKBH3, AMACR, AMD1, AMFR, AMPD1, AMY1A, AMY2B, AMZ2, ANAPC15, ANAPC16, ANAPC5, ANAPC7, ANG, ANGPTL1, ANK3, ANKH, ANKRD27, ANKRD46, ANO6, ANP32E, ANTXR1, ANXA1, ANXA2, ANXA4, ANXA5, ANXA6, ANXA7, AOC3, AOPEP, AP1G1, AP2M1, AP3M1, AP3M2, AP3S1, AP3S2, AP5M1, AP5S1, APEH, API5, APLP2, APMAP, APOBEC3C, APOD, APPL1, AQP1, AQP7, ARAF, ARCN1, ARF1, ARF3, ARF4, ARFGAP2, ARFGAP3, ARG2, ARHGAP1, ARHGAP24, ARHGAP5, ARHGEF6, ARIH2, ARL2BP, ARL5A, ARL6IP1, ARL6IP4, ARL6IP5, ARL8B, ARMC8, ARMCX5, ARMCX6, ARNT, ARPC1B, ARPC4, ARPIN-AP3S2, ARRDC3, ART3, ASAH1, ASB12, ASB14, ASB2, ASB4, ASB5, ASB8, ASH2L, ASNSD1, ASPH, ASRGL1, ASS1, ATAD1, ATF1, ATF2, ATF4, ATF6, ATG10, ATG12, ATG16L1, ATG4A, ATG5, ATG7, ATG9A, ATIC, ATL3, ATP1A1, ATP1A2, ATP2A1, ATP2A2, ATP2B1, ATP2C1, ATP5F1A, ATP5F1B, ATP5MC2, ATP6AP1, ATP6AP2, ATP6V0A1, ATP6V0B, ATP6V0D1, ATP6V0E1, ATP6V1B2, ATP6V1C2, ATP6V1E1, ATP6V1H, ATRAID, ATXN10, ATXN7L3B, AUNIP, AUP1, AZI2, AZIN1, B3GNT5, B4GALT3, BAG5, BANF1, BARD1, BBS2, BBS5, BBX, BCAP29, BCAS3, BCCIP, BCKDK, BCL2L13, BCL6, BCL7B, BCLAF1, BCS1L, BEST1, BET1L, BEX3, BEX4, BFAR, BHLHE40, BHMT2, BID, BLTP1, BLTP3B, BLZF1, BMERB1, BMPR1A, BNIP2, BNIP3, BNIP3L, BORCS7, BPHL, BRCC3, BRD2, BRD8, BRF2, BROX, BSCL2, BTBD10, BTBD6, BTD, BTF3, BTG2, BTN2A1, BTN3A2, BUB3, BZW1, C12orf43, C12orf60, C14orf119, C18orf32, C19orf47, C1QA, C1QB, C1S, C1orf174, C1orf21, C1orf52, C22orf39, C3, C5orf15, C6orf89, C7orf25, C8orf33, C9orf78, C9orf85, CA14, CA3, CACNB1, CACYBP, CALCOCO2, CALM2, CALU, CAMK2A, CAMK2G, CAMTA1, CANX, CAPN3, CAPZA1, CAPZA2, CARS1, CASP3, CASQ1, CAT, CBLB, CBLL1, CBX1, CCDC13, CCDC141, CCDC152, CCDC18, CCDC43, CCDC47, CCDC69, CCN5, CCNB1IP1, CCNG1, CCT3, CCT4, CCT5, CCT6A, CCT7, CCT8, CD14, CD164, CD2BP2, CD320, CD34, CD38, CD4, CD40, CD44, CD46, CD55, CD59, CD68, CD81, CD9, CD99, CD99L2, CDC123, CDC23, CDC50A, CDK10, CDK2AP1, CDK5RAP3, CDK7, CDS2, CENPO, CEP20, CEP68, CEP70, CEP85, CERS2, CES2, CFAP97, CFLAR, CGGBP1, CGRRF1, CHCHD3, CHCHD4, CHD1L, CHID1, CHMP1A, CHMP1B, CHMP2B, CHMP3, CHRAC1, CHRNB1, CHTOP, CHURC1-FNTB, CIAO2B, CIB1, CIBAR1, CIMIP2B, CIPC, CKMT2, CKS1B, CLASP2, CLCC1, CLDN12, CLDND1, CLIC5, CLINT1, CLIP1, CLNS1A, CLPX, CLU, CMAS, CMBL, CMTM6, CNBP, CNDP2, CNEP1R1, CNIH1, CNN3, CNNM4, CNOT2, CNOT7, CNOT8, CNP, CNPY2, CNRIP1, CNST, COA1, COA8, COG4, COG5, COL6A1, COLQ, COMMD3, COMMD7, COMMD9, COMT, COPB1, COPB2, COPS2, COPS3, COPS4, COPS5, COPS8, COPS9, COQ10A, COQ10B, COQ3, COQ5, COQ6, COQ7, COQ8A, COQ9, CORO1C, CPE, CPOX, CPT1B, CRAT, CRBN, CRCP, CREB5, CRELD1, CREM, CRKL, CRTAP, CRY2, CRYAB, CRYBG3, CRYL1, CRYZ, CRYZL1, CS, CSDE1, CSE1L, CSNK1A1, CSNK2A3, CSNK2B, CSRP3, CST3, CSTF1, CSTPP1, CTDSP1, CTNNA1, CTNNAL1, CTNNB1, CTNNBL1, CTSA, CTSB, CTSC, CTTN, CUL1, CUTC, CWC22, CWF19L1, CYB5R1, CYBRD1, CYP1B1, CYREN, DAAM2, DAP3, DAZAP2, DBNDD2, DBNL, DCAF11, DCAF13, DCAF6, DCAF8, DCTD, DCTN1, DCTN2, DCTN3, DCTN4, DCTN6, DCUN1D1, DCUN1D2, DDB1, DDIT3, DDO, DDOST, DDX1, DDX19A, DDX39A, DDX39B, DDX3X, DDX47, DDX50, DDX52, DDX56, DEGS1, DENND10, DENND2B, DENND4C, DENND5A, DENR, DERL1, DGLUCY, DHCR24, DHDDS, DHODH, DHRS7, DHRS7B, DHTKD1, DHX15, DHX16, DHX36, DIABLO, DIPK1A, DIS3L, DIXDC1, DKC1, DLD, DMAC2, DMAC2L, DNAAF9, DNAJA1, DNAJA2, DNAJA3, DNAJA4, DNAJB1, DNAJB12, DNAJB4, DNAJB5, DNAJB6, DNAJB9, DNAJC10, DNAJC11, DNAJC7, DNAJC8, DNASE2, DNM1L, DNPEP, DNTTIP2, DOK5, DPF3, DPH2, DPH3, DPH6, DPM1, DPP8, DRC8, DRG2, DSE, DSTN, DTD1, DTNA, DUSP10, DUSP14, DUSP26, DUSP3, DYM, DYNC1LI1, DYNLL1, DYNLT1, DZIP3, E2F8, EBAG9, EBF1, ECHDC1, ECI2, ECM1, ECM2, ECSIT, EEF1A1, EEF1AKMT1, EEF1B2, EEF1D, EEF1G, EEF2K, EEPD1, EFR3A, EGFLAM, EGFR, EID1, EIF1B, EIF2A, EIF2AK1, EIF2B1, EIF2B2, EIF2B4, EIF2B5, EIF2D, EIF2S1, EIF2S3, EIF3D, EIF3E, EIF3F, EIF3I, EIF3J, EIF3L, EIF3M, EIF4A1, EIF4A2, EIF4B, EIF4E2, EIF4EBP1, EIF4EBP2, EIF4G1, EIF4G2, EIF4G3, EIF5, EIF5A, EIF6, ELMO2, ELMOD3, ELOA, ELOVL1, ELP2, ELP3, ELP4, ELP6, EMC2, EMC3, EMC4, EMC7, EMC9, EME2, EMG1, EML1, EMP1, ENDOD1, ENO3, ENPP4, ENSA, ENTPD4, EOGT, EOLA1, EOLA2, EPC1, ERAL1, ERAP1, ERCC3, ERCC5, ERGIC2, ERGIC3, ERI3, ERLEC1, ERMARD, ERP29, ESD, ETF1, ETFA, ETFDH, ETFRF1, EXD2, EXOC1, EXOC2, EXOC4, EXOSC2, EXOSC7, EXT2, EXTL2, FAABTP, FABP3, FAM114A1, FAM114A2, FAM13A, FAM13C, FAM161B, FAM234A, FAM47E, FAM76A, FAM8A1, FANCL, FARS2, FASTKD4, FBLN5, FBXL12, FBXL4, FBXL5, FBXO21, FBXO25, FBXO3, FBXO34, FBXO40, FCGR2B, FCGRT, FDFT1, FECH, FEM1C, FERRY3, FGF13, FGF7, FGFR1, FGFR1OP2, FH, FHL3, FIG4, FILIP1L, FKBP4, FKBP9, FLII, FMO2, FMOD, FN1, FNDC5, FNTB, FOLR2, FRMD6, FSD2, FTH1, FTL, FTO, FTSJ1, FUNDC2, FXR1, FXYD6, FYN, FYRD1, FYTTD1, G3BP1, GABARAP, GADL1, GALK2, GALNT11, GALNT15, GAPDH, GATB, GATD3, GBA1, GBE1, GCOM1, GDE1, GDI2, GEMIN4, GET1, GFM1, GFM2, GGPS1, GINM1, GLB1, GLE1, GLIPR2, GLMP, GLO1, GLOD4, GLRX3, GLTP, GLUD1, GM2A, GMPR2, GNA13, GNG12, GNG5, GNL2, GNL3, GNPAT, GNPDA1, GNS, GOLGA2, GOLGA4, GOLGA5, GOLGA7, GOLT1B, GORASP2, GOT2, GPAT4, GPBP1, GPBP1L1, GPD1, GPD1L, GPHRA, GPHRB, GPN1, GPN3, GPNMB, GPR108, GPR155, GPS1, GPT2, GRB10, GRHPR, GRN, GRPEL2, GSKIP, GSN, GSTA4, GSTM5, GSTZ1, GTF2B, GTF2E1, GTF3C3, GTPBP4, GUSB, GYPC, GYS1, H1-0, H2AC6, HACD3, HADH, HADHA, HADHB, HARS1, HARS2, HAX1, HBEGF, HBS1L, HCCS, HCFC1R1, HCFC2, HDAC1, HDAC2, HDAC3, HDAC9, HDHD2, HDIP1, HDLBP, HEG1, HEMK2, HERC3, HERC4, HERPUD1, HEXA, HHATL, HIBADH, HIBCH, HIF1AN, HINT2, HJV, HK1, HLA-A, HLA-B, HLA-C, HLCS, HM13, HMBS, HMG20A, HMGCL, HMGN2, HMGN4, HNF1A, HNMT, HNRNPC, HNRNPDL, HNRNPF, HNRNPH1, HNRNPH2, HOMER1, HOXA10, HP1BP3, HPS4, HSD17B10, HSD17B12, HSD17B4, HSDL1, HSDL2, HSF2, HSP90AA1, HSP90AB1, HSPA14, HSPA2, HSPA4L, HSPA8, HSPA9, HSPB3, HSPB7, HSPD1, HUS1, IAH1, IARS1, IBTK, ICE2, ICMT, IDH1, IDH3A, IDH3B, IDI1, IDI2, IDS, IFFO1, IFI16, IFI30, IFITM2, IFITM3, IFNGR1, IFT22, IFT38, IKBKB, IL11RA, IL33, IL6ST, ILK, IMMT, IMP3, IMPDH2, INIP, INPP4B, INPP5K, INTS10, INTS11, INTS13, INTS14, INTS4, IP6K2, IPO5, IQCJ-SCHIP1, IRF2, ISCA1, ISCU, ISG20L2, IST1, ISY1, ITGA5, ITGAE, ITGB1BP1, ITGB5, ITGB6, IVD, JAGN1, JAM3, JKAMP, JMJD6, JPT1, JRKL, JTB, KANK1, KANK2, KANSL2, KARS1, KAT5, KAT7, KBTBD12, KBTBD4, KCNA7, KCNS3, KCTD20, KCTD7, KDELR1, KEAP1, KIAA0930, KIAA1191, KIFC1, KLF4, KLHDC3, KLHDC8B, KLHL12, KLHL28, KLHL31, KLHL34, KLHL38, KLHL41, KLHL8, KPNA1, KPNA2, KPNA3, KPNA5, KRIT1, KTN1, KYAT1, L3MBTL2, LAG3, LAMP2, LAMTOR3, LAP3, LAPTM4A, LAPTM4B, LARS1, LCMT1, LCP1, LDAF1, LDB3, LDHA, LDHB, LEO1, LEPROT, LGALS1, LGALS3BP, LGALSL, LGMN, LHFPL6, LIAS, LIMA1, LIMCH1, LIN52, LIX1L, LLPH, LMAN2, LMAN2L, LMBRD1, LMCD1, LMO4, LMOD1, LMOD2, LMOD3, LNPK, LONP2, LONRF1, LPAR5, LPCAT3, LPIN1, LPL, LRIF1, LRP10, LRPAP1, LRRC2, LRRC20, LRRC28, LRRC75A, LRRFIP2, LSG1, LSM1, LSM10, LSM12, LSP1, LTA4H, LTAP1, LTBP1, LY6E, LYPLAL1, LYRM1, LYRM2, LYRM7, LYZ, M6PR, MAD2L1BP, MALL, MAMDC2, MAN1A1, MAN1A2, MANBAL, MAOB, MAP1B, MAP7D3, MAPDA, MAPK12, MAPRE2, MARCHF7, MARCKS, MAT2B, MATR3, MAX, MB, MBD1, MBD4, MBNL1, MBNL2, MBTPS1, MBTPS2, MCCC2, MCEE, MCFD2, MCMDC2, MCRS1, MCTS1, MDFIC, MDH1, MDH2, MED1, MED10, MED21, MED4, MED6, MED9, MESD, METAP1, METAP2, METTL15, METTL17, METTL9, MFAP3, MFF, MFGE8, MFN2, MFSD11, MGP, MGST1, MGST2, MGST3, MIA2, MICU1, MIEF1, MINDY1, MINDY3, MIS12, MITF, MKKS, MLF2, MMADHC, MMGT1, MMP2, MOB1A, MOB3A, MOB3C, MOB4, MOCS1, MORF4L2, MOSPD1, MPI, MPP1, MPP7, MPV17, MRC1, MRM2, MRPL1, MRPL10, MRPL11, MRPL13, MRPL16, MRPL18, MRPL19, MRPL24, MRPL3, MRPL33, MRPL37, MRPL42, MRPL44, MRPL45, MRPL46, MRPL48, MRPL49, MRPL9, MRPS10, MRPS15, MRPS16, MRPS18A, MRPS18B, MRPS24, MRPS27, MRPS6, MRS2, MRTO4, MS4A6A, MSL2, MSRB3, MT1E, MT1X, MTFR1L, MTHFD1, MTIF3, MTM1, MTMR2, MTMR3, MTMR8, MTREX, MTRR, MTUS1, MUL1, MXRA8, MYADM, MYBPC1, MYF6, MYG1, MYH1, MYH13, MYH2, MYH3, MYH4, MYH7, MYL12A, MYL3, MYL6, MYLIP, MYNN, MYOM1, MYOM2, MYORG, MYOZ1, MYOZ3, N4BP2L2, NAA10, NAA50, NABP2, NAE1, NAGK, NAMPT, NAP1L4, NARF, NARS1, NARS2, NAXE, NBEAL1, NBN, NBR1, NCBP1, NCOA4, NCSTN, NDFIP2, NDRG1, NDRG2, NDRG3, NDUFA10, NDUFA9, NDUFAF7, NDUFB11, NDUFB5, NDUFS1, NDUFS2, NDUFS3, NDUFS4, NDUFV2, NEDD1, NEDD4, NEGR1, NENF, NEU1, NF2, NFATC3, NFE2L1, NFE2L2, NFIB, NFU1, NFX1, NFYC, NGLY1, NHEJ1, NHLRC3, NIBAN1, NICN1, NID1, NIF3L1, NIP7, NIPSNAP3B, NIT1, NKAPD1, NKIRAS1, NKIRAS2, NMD3, NME1-NME2, NME6, NME7, NNT, NOAZFP, NONO, NOP56, NOP58, NOTCH2, NOVA1, NPC2, NPM1, NPRL2, NPTN, NQO2, NR1D2, NR2C2AP, NR4A1, NRBF2, NRBP1, NRDC, NSL1, NT5C2, NT5DC3, NTAQ1, NTN4, NTPCR, NUBP1, NUCLEOLIN, NUDCD2, NUDCD3, NUDT12, NUDT15, NUDT19, NUDT21, NUDT9, NUP107, NUP42, NUP58, NUP85, NUP88, NUP98, NUPR1, NUTF2, NXN, NXPE3, OAT, OAZ1, OAZ2, OCIAD1, OGDH, OGFOD1, OLA1, OLFML1, OLFML2A, OLFML3, OMA1, OPA1, ORAI1, ORC4, ORMDL3, OS9, OSBPL6, OSBPL9, OSER1, OSGEPL1, OSTC, OTUD6B, OXA1L, OXNAD1, OXR1, P4HA2, P4HB, PA2G4, PABPC1, PAFAH2, PAICS, PAIP1, PAK1, PAM, PAMR1, PAPSS2, PARL, PARP1, PCBD2, PCCB, PCDH18, PCDH9, PCDHGA12, PCDHGA4, PCDHGA5, PCDHGA6, PCDHGA7, PCDHGA9, PCDHGB3, PCDHGB4, PCDHGB7, PCDHGC3, PCDHGC5, PCF11, PCID2, PCMT1, PCMTD1, PCNP, PCOLCE, PDCD10, PDCD6, PDE4DIP, PDE7A, PDGFRA, PDGFRL, PDHA1, PDHX, PDIA3, PDK2, PDLIM5, PDP1, PDPK1, PDXDC1, PEBP1, PEBP4, PEDS1, PEDS1-UBE2V1, PEF1, PEX13, PEX19, PEX2, PEX26, PFDN5, PFKFB1, PFKM, PFN2, PGAM1, PGK1, PGM1, PGRMC2, PHAF1, PHAX, PHB1, PHB2, PHC1, PHF20, PHKA1, PHKB, PHKG1, PHLDB1, PHYH, PIANP, PIGC, PIGH, PIGK, PIGP, PIGT, PIGU, PIGV, PIK3IP1, PIP4P2, PISD, PITRM1, PITX2, PKIA, PLAAT3, PLAAT4, PLAGL2, PLAT, PLEKHB2, PLIN2, PLIN3, PLN, PLP2, PLPBP, PLPP1, PLSCR4, PLTP, PMF1, PMP22, PMPCA, PMPCB, PNPLA4, PNPLA8, PNPO, PODN, POGK, POLD4, POLDIP3, POLK, POLR1C, POLR1G, POLR2B, POLR2D, POLR2M, POLR3E, POLR3H, POLR3K, POMGNT1, PON2, POP4, POPDC3, POTEG, POTEI, PPA2, PPDPFL, PPIA, PPIC, PPID, PPIE, PPIL1, PPIL2, PPIL4, PPM1K, PPM1L, PPP1CB, PPP1R12B, PPP1R15A, PPP1R15B, PPP1R2, PPP1R2B, PPP1R3A, PPP1R3B, PPP1R42, PPP2CA, PPP2R2A, PPP2R3A, PPP2R3C, PPP3CB, PPP6C, PPP6R3, PPT1, PPT2, PPWD1, PQBP1, PRCP, PRDX3, PRDX4, PRELID3B, PRICKLE3, PRKAG3, PRKCQ, PRKG1, PRKN, PRKRA, PRMT1, PRMT2, PRMT5, PRRG1, PRUNE1, PRXL2A, PSEN1, PSEN2, PSKH1, PSMA1, PSMA4, PSMA5, PSMA7, PSMB5, PSMB6, PSMC3, PSMD1, PSMD11, PSMD12, PSMD13, PSMD2, PSMD4, PSMD6, PSMD7, PSMD9, PSME3, PSME3IP1, PSMG2, PTCD2, PTCD3, PTGES3, PTGES3L, PTGFRN, PTGR2, PTP4A1, PTPA, PTPMT1, PTPN3, PTPRA, PTRH2, PTS, PUF60, PUM1, PUM2, PWWP3B, PYGM, PYURF, QRSL1, R3HCC1, R3HDM2, RAB11A, RAB18, RAB1A, RAB1B, RAB29, RAB4A, RAB5A, RAB6A, RAB7A, RABAC1, RABGEF1, RABGGTB, RABL3, RACK1, RAD1, RAD17, RAD51C, RAF1, RAMP1, RAMP2, RAN, RANBP6, RANGRF, RAP1B, RARS1, RASGRP3, RASSF4, RBBP4, RBBP7, RBL2, RBM12, RBM18, RBM23, RBM24, RBM38, RBM39, RBM48, RBM7, RBMS1, RBMXL1, RBPJ, RCAN1, RCAN2, RCOR3, RDH11, RDX, RECK, REEP5, RER1, RETREG1, RETSAT, REXO2, RFC2, RHBDD1, RHBDD2, RHEB, RHNO1, RHOA, RHOG, RHOT1, RIC8A, RINT1, RIOK1, RIOK3, RIOX2, RITA1, RLIG1, RMDN3, RMND1, RMP64, RNASE1, RNASE4, RNF111, RNF114, RNF115, RNF123, RNF13, RNF141, RNF185, RNF216, RNF34, RNF4, RNF41, RNF7, RNFT1, RNPS1, RORC, RPA1, RPA2, RPAP2, RPAP3, RPL10, RPL13, RPL13A, RPL14, RPL15, RPL18, RPL19, RPL21, RPL23A, RPL24, RPL26L1, RPL27A, RPL3, RPL30, RPL3L, RPL4, RPL41, RPL5, RPL6, RPL7, RPL7A, RPL7L1, RPL8, RPL9, RPLP0, RPLP1, RPLP2, RPN1, RPN2, RPP14, RPP38, RPS13, RPS14, RPS15A, RPS18, RPS19, RPS20, RPS27A, RPS3, RPS3A, RPS4Y1, RPS6, RPS6KB1, RPS7, RPSA, RPSA2, RPUSD4, RRAGD, RRAS, RRM1, RSL1D1, RSL24D1, RSPH9, RSPRY1, RSRC2, RTCA, RTCB, RTN2, RTN3, RTN4, RTRAF, RWDD4, S100A11, S100A13, S100A6, SAMD4A, SAMHD1, SAP30BP, SAR1B, SARAF, SART3, SAT1, SAT2, SATB1, SBDS, SCAMP3, SCCPDH, SCFD1, SCHIP1, SCML1, SCN1B, SCO1, SCOC, SCP2, SCPEP1, SCRN3, SDC4, SDCBP, SDCCAG8, SDHAF3, SDHB, SDHC, SDHD, SEC11A, SEC13, SEC22C, SEC23A, SEC24C, SEC31A, SEC61A1, SECISBP2, SELENOP, SELENOS, SENP2, SENP6, SERGEF, SERINC1, SERPINB1, SERPINB6, SERPINF1, SERPING1, SERTAD3, SESN1, SESTD1, SETD3, SETD7, SFR1, SFT2D1, SFXN3, SFXN4, SGCB, SGCD, SGCE, SGCG, SGF29, SH3BGRL, SH3BGRL3, SH3D19, SH3KBP1, SH3RF2, SHISA4, SHISA5, SHLD2, SHMT1, SIAH1, SIDT2, SIL1, SIRT2, SIRT3, SKIC3, SKIC8, SKIL, SLC11A2, SLC15A4, SLC16A3, SLC19A2, SLC20A1, SLC20A2, SLC23A3, SLC25A10, SLC25A12, SLC25A17, SLC25A20, SLC25A26, SLC25A30, SLC25A37, SLC25A38, SLC25A39, SLC25A4, SLC25A44, SLC29A1, SLC2A4, SLC2A5, SLC30A9, SLC35A5, SLC35B1, SLC35E2B, SLC35F6, SLC35H1, SLC37A3, SLC37A4, SLC38A1, SLC38A2, SLC38A7, SLC39A6, SLC39A9, SLC3A2, SLC40A1, SLC41A3, SLC43A3, SLC47A1, SLC71A1, SLC7A8, SLFN5, SLMAP, SLN, SMARCA1, SMARCA2, SMARCC1, SMC5, SMDT1, SMIM11, SMIM14, SMIM15, SMIM20, SMIM3, SMIM7, SMPDL3A, SMPX, SMTN, SMUG1, SMYD1, SMYD2, SNAP47, SNAPIN, SNRNP25, SNRNP40, SNRPB, SNUPN, SNW1, SNX13, SNX17, SNX19, SNX2, SNX5, SNX6, SNX9, SORBS1, SORBS2, SORT1, SP100, SPARC, SPATS2L, SPCS2, SPOP, SPRYD3, SPSB3, SPTLC1, SQOR, SRL, SRP54, SRP68, SRPRA, SRR, SRSF10, SRSF11, SRSF3, SRSF7, SS18, SSH1, SSPN, SSR1, SSR2, SSR3, ST13, ST3GAL1, ST6GALNAC6, STAC3, STAG2, STAM, STAMBP, STAT3, STAU2, STBD1, STIM1, STING1, STIP1, STK3, STK38, STRAP, STT3A, STX17, STX7, STXBP3, SUCLA2, SUCLG1, SUMF2, SUMO3, SUN1, SUOX, SUPT4H1, SUPV3L1, SURF4, SVIL, SYNE2, SYNGR1, SYNGR2, SYNPO, SYPL1, SYS1, SZRD1, TACC1, TAF11, TAF7, TAF8, TAGLN2, TANGO2, TANK, TARDBP, TARS1, TARS2, TATDN1, TATDN3, TAX1BP1, TAX1BP3, TBC1D1, TBC1D13, TBC1D14, TBC1D15, TBC1D23, TBCC, TBCE, TBX15, TCAF1, TCAIM, TCAP, TCEA1, TCF25, TCN2, TCP1, TCTA, TEF, TENT5C, TESK2, TEX10, TEX2, TEX264, TFAM, TFIP11, TFPI, TGFBI, TGFBR2, TGFBR3, TGIF1, TGM2, THAP6, THAP9, THBS2, THEM4, THOC3, THOC5, THRAP3, THRSP, THY1, TIGAR, TIMM10B, TIMM21, TIMMDC1, TIMP3, TKT, TM2D1, TM9SF1, TM9SF2, TMBIM1, TMBIM4, TMBIM6, TMCC1, TMCO1, TMED1, TMED10, TMED2, TMED5, TMED9, TMEM106B, TMEM109, TMEM115, TMEM120A, TMEM126A, TMEM135, TMEM143, TMEM147, TMEM14C, TMEM150A, TMEM167A, TMEM177, TMEM178B, TMEM179B, TMEM18, TMEM182, TMEM184C, TMEM186, TMEM192, TMEM209, TMEM214, TMEM219, TMEM222, TMEM230, TMEM25, TMEM38B, TMEM43, TMEM47, TMEM50A, TMEM50B, TMEM52, TMEM59, TMEM69, TMEM87A, TMEM9B, TMOD4, TMT1A, TMTC3, TMX2, TNFRSF1A, TNNC2, TNNI2, TNNT3, TNPO3, TOB1, TOM1, TOMM22, TOMM7, TOR1A, TOR1AIP1, TPD52, TPD52L1, TPI1, TPM2, TPP2, TPPP2, TPT1, TRA2B, TRAFD1, TRAK1, TRAM1, TRAPPC11, TRAPPC13, TRAPPC3, TRAPPC4, TRIM32, TRIR, TRIT1, TRMT1, TRMT10C, TRMT2B, TRMT6, TRMT61B, TRNT1, TRUB2, TSC22D1, TSC22D3, TSEN15, TSG101, TSLIG3A, TSN, TSNAX, TSPAN3, TSPAN31, TSPAN8, TSR1, TTC1, TTC21B, TTC4, TTI1, TTI2, TUBA1A, TUBA1C, TUBA4B, TUBA8, TUBB2A, TUBG1, TUFM, TVP23B, TXLNB, TXN2, TXNDC12, TXNDC15, TXNL1, TXNRD1, TYROBP, TYW1, TYW3, UACA, UBA52, UBAC2, UBAP1, UBAP2, UBAP2L, UBB, UBC, UBE2A, UBE2D1, UBE2D3, UBE2D4, UBE2G1, UBE2G2, UBE2I, UBE2N, UBE2V1, UBE2V2, UBE3B, UBL4A, UBLCP1, UBQLN1, UBQLN4, UBR7, UBXN1, UBXN11, UCHL3, UCHL5, UCP3, UFD1, UFM1, UFSP2, UGP2, UNC50, UNG, UQCC1, UQCC6, UQCRC1, UQCRC2, URGCP, USO1, USP10, USP11, USP15, USP16, USP28, USP3, USP39, USP53, UTP11, UTP14C, UTP15, UTP4, UTP6, UXS1, VAMP1, VAMP3, VAMP5, VAMP7, VAPA, VAT1, VBP1, VCAN, VDAC1, VEGFB, VEZT, VGLL2, VIM, VIRMA, VKORC1, VKORC1L1, VLDLR, VPS25, VPS26A, VPS26C, VPS35, VPS39, VPS45, VPS4B, VPS50, VPS72, VRK2, VSIG4, VSIR, VTA1, VTI1B, WAPL, WARS2, WASHC3, WASHC5, WBP2, WDR13, WDR20, WDR33, WDR41, WDR43, WDR45B, WDR48, WDR55, WDR62, WDR77, WIPF3, WIPI1, WIPI2, WLS, WNK1, WTAP, WWP1, XPNPEP1, XPO1, XPO4, XPO7, XRCC5, XTBD1, YARS1, YARS2, YIF1A, YIPF3, YIPF5, YIPF7, YME1L1, YPEL5, YTHDF3, YWHAQ, YWHAZ, YY1AP1, ZBED1, ZBTB1, ZBTB16, ZBTB35, ZC3H11A, ZC3H14, ZC3H15, ZC3HAV1, ZC3HC1, ZCCHC10, ZCCHC8, ZDHHC4, ZDHHC7, ZDHHC9, ZEB1, ZFAND1, ZFAND6, ZFP36, ZFP62, ZFYVE21, ZHX2, ZMAT5, ZMPSTE24, ZNF106, ZNF14, ZNF143, ZNF146, ZNF16, ZNF195, ZNF207, ZNF22, ZNF25, ZNF280D, ZNF337, ZNF33A, ZNF354C, ZNF394, ZNF41, ZNF410, ZNF420, ZNF436, ZNF438, ZNF548, ZNF644, ZNF652, ZNF691, ZNF7, ZNF706, ZNF76, ZNF791, ZNF90, ZNF91, ZNG1E, ZNHIT3, ZNRF1, ZRANB1, ZSCAN21, ZSWIM7, ZW10
Column: mmc3.xlsx-unreg_best-name

Paper: PMC7000448 (part 3 of 3)
